Paper: PMC11651724 (part 2 of 2)
Source: Rummagene, which extracts columns of genes from supplementary tables. Genes are given as human symbols even where the study used another organism, and not in the table's order.

Column: NIHMS2015411-supplement-Supplementary_Table_2.xlsx-CD1C_cDC-gene
Genes (650): TOLLIP, PTPN7, SP100, MCEMP1, PDE6D, LILRA6, CD1C, DCTPP1, CD300H, VCAN, TUBB, DOCK10, SKA2, CALHM6, PDIA6, NADK, SIGLEC10, RNASET2, GRIP1, AXL, NUSAP1, TWF2, TIMM21, DHRS9, MRPL14, ENO1, RFC1, CENPM, BUD23, CCHCR1, CD163, H2AZ1, LILRB2, METTL9, MAD2L1, CNN2, SERPINB1, MYO1E, ITM2B, GDI2, MRPL57, HLA-DPA1, LDHB, DEGS1, SCLY, ETFB, PPP1R14A, MCM7, DLGAP5, PSAP, CHEK1, TAP1, HK3, DNASE1L3, TBCD, CLEC12A, TRIM22, CSTA, SDF2L1, SEL1L3, PLD3, RNASEH2A, TNFSF13, NRM, ASRGL1, TEX30, POP7, CLEC4E, TIPIN, UQCRQ, ADGRE5, OFD1, ING5, TIRAP, LTA4H, WDR76, GNS, TYROBP, FANCG, STMN1, CEP290, AGTRAP, YEATS4, PFDN5, DOCK11, TRPV2, ALG6, HCK, ANKRD36B, LIG1, MRE11, HLA-DQA1, IL16, PCBP1, RANBP1, AZI2, PHACTR1, RBM6, ATP6V0B, NCLN, TYMP, RAD18, MRPS16, KLHL22, TNFSF13B, CMSS1, MX1, NLN, DNAJC9, IFITM2, SARAF, MCM4, DDB2, CENPH, SELL, RAD51AP1, FKBP5, SLAMF7, TREM1, POLD1, ELOVL5, DEK, NOL8, ALOX5AP, MACF1, CD55, TCF4, SMC2, PGD, PMS1, PHKA2, DYNLT1, POLA2, PRDX1, LGALS1, NUCB2, LYZ, CDCA3, RRM2, UHRF1, RHOA, TIMELESS, PCLAF, PPP1R15A, PYGL, NSD2, LSM4, HLA-C, DUSP6, IL1RN, RBMS1, SETMAR, SAT1, NCF2, TNFAIP2, BNIP3L, PAICS, GEM, KATNB1, GLRX, NCF1, PCNA, CAT, NUP214, DENR, CD4, DNMT1, ATP6V1F, CD44, RB1, ARMH1, NASP, CARD19, IFI30, TXNIP, SLC35B3, FANCL, PDIA4, LILRB4, TMEM14C, PKMYT1, EMC7, LGMN, RFC5, STEAP3, SIRPB1, CDC7, EVI2B, SAE1, VMP1, HMGB2, HLA-DQA2, MSH2, GALC, F13A1, GGH, HMGB3, CARD16, SMC6, UBE2T, PRDX4, PRIM1, ALDOA, PAQR3, TM6SF1, ORC6, MTMR11, PSMG4, UBXN11, NINJ1, ENOSF1, C1QBP, DUT, GIMAP4, ATP5PD, MPP1, ZNF714, ILKAP, BIN2, HMGA1, TALDO1, CD14, ASGR2, TMEM176B, LTB, DHRS3, ZNF836, NCAPG2, TYMS, SLC11A2, HLA-DMB, S100A12, BIN1, CHKB, NCAPH2, CCNE2, BTN2A2, BTG2, SCPEP1, CCDC167, SET, MT2A, TRMT2B, KIF15, LILRA5, SNRNP40, POLE, IL1R2, GABARAPL2, FBXO4, GSTCD, CFD, RNASE2, RIT1, CAPZA2, RBL1, ZEB2, ANXA2, LITAF, ATG3, ASAP1, CFL1, FCN1, SCIMP, DYNLT2B, ATP5PB, MYO18A, PTGES3, CAST, TK1, ANKRD37, SLC25A17, HNRNPA2B1, SNX2, ABI3, ACACA, CIITA, FGR, FTL, HLA-DPB1, PPM1M, ACYP1, SLCO4A1, AFF3, CYB5R3, ZBED11, BORA, LZIC, PSMB2, MYADM, CD5, SHISA5, DTL, YWHAE, CBX5, LACTB2, CD68, SIRPB2, S100A10, S100A6, CLEC17A, LIPA, PKIB, MIF, SLC41A2, XAF1, CTPS1, RTN3, CENPU, KCNE3, FABP5, S100A9, WRN, ANXA4, HCST, CDC6, CACNB3, ATP6AP2, NPC2, SFXN1, IL2RG, CD300LF, RAD50, CD99, PSME2, FIRRM, BRCA2, CTSB, TMEM106C, CD74, TMEM205, SIGLEC6, NUDT1, PSMC3IP, HLA-DOB, SH3BGRL3, ATP6V1B2, CYBB, FIGNL1, RAB27A, HELLS, HLA-DMA, TBXAS1, FGD2, SNRPF, MNDA, CD33, ARL8B, RRM1, SLC7A7, GBP2, S100A8, CSF3R, TUBA1B, SDCBP, UBR7, RLIG1, NPIPB4, DTYMK, TXN, CHID1, MSH6, FOS, NOLC1, GEMIN2, CTSA, PKM, CHTF18, NAA38, EIF5B, MLKL, METTL26, ANXA1, HLA-DRB1, CCNI, SELPLG, TMEM167A, BLVRB, PPIA, SLC43A3, CACNA2D4, TOM1, CD58, CSF1R, C1QB, TGFBI, CORO1C, LMNA, LDHA, RBBP7, TTLL5, RANBP3, SLC29A1, RAD54L, CD72, TMEM71, CLEC10A, RIBC2, SUPT16H, YIF1B, SLAMF8, ZNF35, GAPDH, ACP5, COQ6, SKP2, SEPTIN6, AHNAK, PILRA, SGK1, CDC20, PIMREG, SQSTM1, DUSP1, IFITM1, EPB41L2, NUDT5, GIMAP7, CSTB, SMN2, QPCT, RIMKLB, FH, KNTC1, BST1, LGALS2, MMS22L, ATIC, CHORDC1, MCM6, CNOT9, SPCS3, CCR1, HEXB, EVL, ASAH1, MCM2, VRK1, IFI44L, ERP44, TLR2, ZNF689, FCGR2B, SPDL1, NFIC, CTSD, HLA-DOA, NCF4, ENTPD1, MCM5, CBX3, CYRIB, BLVRA, LMNB1, ZNF93, SULT1A1, NFYB, ARF1, HNRNPDL, CTSS, MAT2A, RMI2, SP110, SLC38A1, RPA3, VIM, MAGED2, CXCL16, DCTN6, MS4A6A, IL18BP, CST3, GSTO1, CDCA7L, USP1, BRCA1, IER3IP1, HGS, GPBAR1, ASF1B, HPCAL1, RFXANK, CDCA7, RNASE3, TNFRSF1B, DPYD, C1orf21, BRIX1, PID1, FAM111B, DOK3, RGS2, FBXL5, HNMT, KDELR2, ZWINT, LARS1, ELAC2, HLA-DQB2, ZFP36L1, TMEM97, PRIMPOL, SFR1, CDK1, IDH2, P2RY6, TLR10, ADAM15, OSBPL8, CKS1B, TMEM186, ZNG1B, PA2G4, CFAP20, CREG1, JAML, CD207, PRMT6, GMNN, NAP1L1, PRCP, WDR4, GIPR, MCM3, SEC61G, CENPK, NFE2, FAM216A, DDX11, GGTA1, STAB1, HLA-DRA, SAP18, TAPBP, SLC31A2, TKT, ACSF2, SQOR, HSD17B11, CALM1, LGALS3, CST7, GART, TSPO, PLD1, RITA1, EZH2, EMP3, PDHA1, SHMT1, NDC1, DHFR, CALR, LBR, CACYBP, DMXL2, FCER1A, ZNG1A, PDCD5, COPS6, HERPUD1, S100A11, PIGW, PALM2AKAP2, S100A4, RFWD3, STING1, GGCT, DHPS, SLC11A1, UNG, GSTK1, DOK2, FCGR1A, ALOX5, GPN3, CAPG, PIM1, METAP1, VMA21, CFLAR, CRELD1, CD36, NDRG2, ELOVL3, PTMA, HLA-DRB5, PECAM1, BCL11A, APLP2, POP5, MTHFD1, CCR2, IFITM3, IRF9, ITGAX, TCF19, BCL2A1, PLBD1, HLA-DQB1, NPM1, IFT25, P2RY14, VSIG4, C4orf46, RIN2, MAPKAPK3, RAB3D, SERPINA1, CES1, CEP152, RAN, MT-CO2, DIAPH1, TMEM176A, RFC4, NME1, CASP2, RGS1, SNRNP25, RAD51, LSM6, FPR3, FPR1, STAG1, PON2, GINS2, MAD2L1BP, SLC25A40, PSMG1, FEN1, GTF2H1, PLP2, VSIR, PEBP1, USP39, FLT3, IMP4, C1orf162, ITGB2, MGST1, ACD, LAMTOR4, RHOC, MTX1, LILRB3, RPS26, MED29, CENPX, HMGN2

Column: NIHMS2015411-supplement-Supplementary_Table_2.xlsx-pDC-gene
Genes (115): HSH2D, LGMN, ERCC8, LSS, ROMO1, UXT, DDX60, PSMB6, CFL1, CKS2, PNOC, MPHOSPH6, TXNIP, SERPINB9, HSPD1, CCR2, OAS1, SEC24C, ZFP62, RABEPK, EXT1, DNAJC11, RNF8, PTMA, TRIAP1, ATP1B3, CKAP5, IFITM1, PARP14, MRPL13, NOTCH2NLB, MRNIP, C6orf62, PPA1, UBE2J1, EI24, PLAUR, FECH, GORASP1, TCF25, PSMB1, B2M, LGALS9, METTL17, ILKAP, ZNG1E, UQCRH, SRGN, STAT1, UBE3B, ZNF266, MYO1G, EIF2AK2, LY6E, NSA2, PAIP1, MAP2K6, HARS1, DAZAP2, RECQL, PHACTR1, STX8, COX7C, TMEM147, WIPI1, BSCL2, FADS1, GPRC5C, CNIH1, BCL11A, NPC2, SDF2L1, MX1, MTLN, LDHA, DRG1, HLA-DRB5, ACTL6A, TUBG1, SNX29, OAS2, ATP5MC2, BST2, ARPC5, ABHD14A, CSF1R, PTGDS, IFITM2, PFN1, TXNDC9, TRIM34, IFI44L, TEX30, EHMT1, POLR1A, SELL, COX6C, MAN2A2, CD38, NAMPT, ENY2, TPT1, TIMM21, RAB11FIP1, COQ7, XAF1, ISG15, ACTB, NDUFS3, L3HYPDH, SRP9, DCLRE1C, NFE2L2, HSPA8, XIAP

Column: NIHMS2015411-supplement-Supplementary_Table_2.xlsx-CD14Mono-gene
Genes (828): TKT, RPL18A, WLS, IDH2, LSM10, MX2, HSPB1, HK3, CEACAM4, RAN, SORBS3, C1QB, SCIMP, RPL27A, TMEM176B, RPLP0, USB1, RBM23, RPS4Y1, SULT1A1, CNDP2, VSTM1, HERC5, TAP1, IFIT1, PPCDC, MOSPD2, S100A11, CYFIP2, TNRC6B, H4C15, LTA4H, NR1H3, FGD3, RPLP2, PSMB8, RPS8, R3HDM4, MGAM, CES1, EIF5A, MTHFD2, LAP3, TREML2, ARHGAP26, FCGR3A, C3AR1, RPS19, CST3, PPA1, FPR2, CEP19, IER2, PADI2, IFI6, LIPA, H2AC18, LGALS3, MAT2A, JUNB, VAMP5, FCGR1A, HCLS1, HSP90AA1, TMEM258, HLA-C, ENG, DOCK5, HSPA9, PHOSPHO1, HLA-DMB, ABTB1, POLD2, KATNBL1, TNFSF13B, G0S2, PSMB9, STK17B, S100A10, CXCR2, DNAJB1, DENND3, NOP2, CORO1B, CUL1, CALR, RPS29, NOLC1, OAZ2, NHP2, FGD2, ALPL, ITGAX, FCGR2A, CD40, KBTBD2, UBE2B, LMNA, TXN2, RPS28, H2AC6, ISCU, INKA2, ROPN1L, RAC2, NDUFAB1, BST2, ANXA11, KPNB1, CD55, IFITM1, NFXL1, DYSF, HSH2D, CCDC200, DUSP6, CSF1R, EGLN2, CSTA, TIMP1, FOSB, PSME1, PARP14, BIRC3, NUDT5, NFE2, SLPI, AGTRAP, NME1, NDUFB1, COX5A, CMTM2, PIM2, CAMP, RPS17, TREM1, VAMP8, GLUL, DOK2, NABP1, TRAFD1, RBCK1, PIP4P2, NFKBIA, MTARC1, SIRPB1, NPM1, RPL12, NDUFAF4, CALHM6, TSG101, RPL10, STOM, PI3, IFI30, PSTPIP1, CDC42SE1, HMGB2, SELL, CHMP2A, TNFRSF10C, EGR2, GFRA2, RNASEK, CYTH4, STAT2, CHI3L1, LRP10, SLC11A1, ATP6V0E1, NAIP, BLVRB, SELPLG, RTN3, PLP2, LY96, HCK, ALPK1, CCND3, CYP1B1, CSF2RB, SIRPB2, NOP10, BPI, ICAM2, FFAR2, C1RL, TDP2, OAS3, FTL, WARS1, CD300H, GNL3, RPS20, AQP9, STING1, TSC22D3, CST7, JAML, MBOAT2, F13A1, NPC2, PDE4B, NQO2, LYZ, CLEC2B, DAPK1, FPR1, CCNDBP1, EMB, PTPRJ, NINJ1, PNPT1, SLC6A6, PSMB10, CLEC10A, TAGAP, COX6B1, EGR1, HLA-DQA2, NAP1L1, MGST1, GAPT, IL1R2, IFRD1, IGF1R, CDC123, UVRAG, CDC42EP3, HSP90AB1, RPL23A, SLAMF7, APOBEC3A, HSPD1, RNF213, LST1, KCNJ2, FOLR3, ZFP36L1, H2AC19, RIPOR2, S100A8, FCGR3B, FABP5, IFNAR1, RAB27A, DDX60L, OAS2, SHFL, SAT1, HBB, MTHFS, FYB1, ELAPOR1, TOM1, IER3, TRIM5, HLA-DRB1, RIPK2, NCF1, CXCR4, CCL4, ADAM8, MSRB1, DDX60, EVL, ECE1, SCARB2, NCK1, CYC1, P2RY6, CPVL, RESF1, RETN, MGLL, SLC44A2, TUBA1B, MME, RPL35, LCP2, HMOX1, LGALS2, RSAD2, GUK1, RABGAP1L, METTL26, IFITM2, TXNIP, THBS1, CYSTM1, DOCK10, P2RY2, EGLN1, TNFSF14, OTUD6B, CXCR1, TLE3, CCL4L2, PILRA, CCR3, RPS12, HLA-DQA1, HCAR3, RPS6KA5, ADGRE3, LPAR2, NDUFA12, CCL2, MBOAT7, VMP1, TAF7, OST4, PPIB, HLA-E, ATP5MC3, RPS21, NHERF1, BLVRA, MX1, APMAP, TMEM134, JPT1, ZNF586, GMFG, DGLUCY, MRPL11, ACAP1, FES, ITGA4, PROK2, KCNJ15, IGF2R, SERBP1, MT-ND2, UBB, CIRSR, METTL9, GPX4, FUOM, NCF4, RPS27, CDC42, TUBA4A, ISG15, CDS2, LILRB4, RPL37A, TMEM154, CYRIB, SIDT2, LIMK2, TNFAIP3, APOL3, RPS25, SLC25A5, ALKBH3, SERPING1, S100A9, TMSB10, KRT23, PRR13, CKLF, SLC40A1, SH3BGRL3, ALOX5AP, DPEP2, RIGI, LY6E, NDUFB6, RPL10A, CXCL8, SMCHD1, SP100, CD74, PADI4, MIF, SIGLEC10, USP10, RPS23, NADK, TREX1, VSIG4, TLR1, ATF7IP2, CD14, BCL2A1, MS4A7, PREX1, IGFLR1, SRGN, CTNND1, RUBCNL, MAP2K6, PPIA, ARHGAP24, LILRB1, CCL3L1, CD1C, SLC25A37, S100A6, IFNAR2, CYP4F3, C1orf162, PTGS2, SH2D3C, APRT, PDIA6, RPS26, PSMA7, ANXA6, RTF2, ACP5, PRELID1, NSMAF, CPPED1, AIF1, COTL1, OSM, PAIP2, IL16, CLU, FOLR2, SLC2A3, DEFA1, HSPA8, HSPA6, DNASE2, SEC14L1, STAT1, TSPO, IL15, NUCLEOLIN, GRN, STIP1, ATP5MK, TMEM71, TMEM123, RGL4, MT-ND5, PEBP1, CD82, ANXA1, IFI16, LGALS3BP, RASA4, HLA-DRB5, HSP90B1, LRRK2, C19orf53, MOV10, DDX39A, CIB1, ITM2B, TNIP1, INTS9, SULT1B1, ATG16L2, RALBP1, CLIC2, CNN2, CD58, DNPH1, SELENOP, TMA7, PPP1R15A, SORL1, IFRD2, MARCO, TNFSF10, PLAC8, ARL4A, USP18, PDLIM7, CD83, PRMT2IP, C5AR1, RPS11, SNRPG, PDK4, CD99, CTSD, PLBD1, CAMK2D, IL1RN, PTP4A3, NEDD9, BTG2, ERGIC2, VPS8, TYMP, ZFP36, GNG10, B3GNT8, TRIM25, TMEM176A, DGAT2, CALM2, GASK1B, HBA2, NARF, IL1B, PPP4R1, BTNL8, RNASET2, OAS1, GBP1, CHMP5, IFI35, SRA1, UCP2, LAIR1, S100P, NFIL3, AHNAK, PGGHG, CFLAR, CD4, PCMT1, CRIP1, LAT2, ADISSP, ANPEP, FCAR, RPL3, SCPEP1, MTSS1, PGD, GBP4, HCAR2, APLP2, DNAJA1, SERPINB9, PYGL, FKBP5, IRAG2, MXD1, SHISA5, FMNL1, SDF2L1, GBP5, RNASE2, SH3GLB1, ITGAM, SNX5, NDUFB3, ORMDL1, TCERG1, C1QC, CD72, SP110, ALDOA, SRPK1, RPSA, MCTP2, CDC42EP2, HLA-B, IL4R, FBP1, NFKBIZ, ARHGAP9, SIGLEC1, MINDY1, H3-3B, TPI1, DHRS7, EIF1, TRIM22, MYL6, STEAP4, PRDX4, IFI44L, FPR3, YPEL3, TMEM91, MRPL52, HP, MT-ND1, CSF3R, PGLYRP1, SOD1, PHF11, IRF1, XPO6, RPS5, CMKLR1, PLSCR1, IRF7, MNDA, PKM, NAMPT, GPBAR1, RNF149, APEX1, TUBA1A, ARSA, ADM, HLA-DMA, LEPROTL1, NINJ2, MCL1, KLF4, MCEMP1, IL2RG, ERV3-1, AKR1A1, TNFRSF1A, TSTD1, HLA-DOA, CXCL10, HLA-DQB1, IFIT3, CLEC4A, ARHGEF40, DYNLT1, AIM2, CTSA, SAMD9L, HAL, HLA-DPB1, ZBP1, CASP4, DHX58, YIPF3, IGSF6, RNF24, ANKRD13A, CCL3, MPZL2, ZDHHC18, ETV7, EZR, DPH5, ISG20, LITAF, FCER1A, EVI2B, NME2, RBP7, SDCBP, PML, LRG1, FBXL5, CRISPLD2, IFI27, UBE2L6, ADGRE2, EPHB1, IMPDH2, NAGK, MXD3, IFNGR1, DDX5, GK, CA4, LBR, HFE, TCOF1, TAGLN2, CXCL1, CALHM2, ABI3, ABHD5, KLF6, DHRS9, ABCA7, IL4I1, EIF2S1, TUBB, MRPL15, GSN, MRPL21, GTF3C6, QPCT, PSMA4, BCL6, CNP, TIMM17A, HDAC6, TMCC3, CTSL, PTBP3, IFI44, FOS, DDIT3, ARRDC3, HLA-DPA1, HLA-DRA, IFITM3, RPL41, NLRP12, IL1RAP, PLD4, PGS1, H2AZ1, CMPK2, HSPA5, BATF3, CLEC4D, MT2A, OASL, H2BC18, FTH1, GIMAP4, BAZ2B, UTRN, NDUFB8, CARS2, NAPA, LGALS9, TBC1D10C, EPSTI1, LTB4R, TALDO1, MTHFD1, SLC19A1, TMEM140, TPPP3, PDIA3, ZNF706, LILRB3, UBXN2B, RTCB, UCHL3, XAF1, B2M, CORO1A, M6PR, CARD16, MPZL3, RNF144B, F5, SSBP1, SLAMF8, NRG1, DDAH2, BACC1, PELI1, MYADM, VCAN, ORM1, CD63, RPS2, SERPINB1, GAPDH, NMI, MVP, CREB5, ADGRG3, DRAM2, ATP6V0A1, LYST, NRBF2, RHOC, H3-3A, ARHGAP25, IFIT2, ERGIC1, PID1, CCT4, ACSL1, OSER1, VASP, BTN3A2, PARP9, NUP93, LAMTOR4, LAMP2, TYROBP, CEACAM3, C16orf54, CD300A, ANXA3, KRTCAP2, SCO2, HSPE1, CIITA, GBP2, TOR1B, ARHGDIB, EIF2AK2, FCN1, RPL36A, SGK1, PSME2, FGL2, VIM, MPZL1, MLF2, APOL2, CCPG1, BST1, PLEKHG3, NIBAN1, PGAM1, FLOT2, CYBRD1, MT-CO1, S100A12, IRF9, APOBEC3G, MT-ND6, CD52, RNF13, TMEM273, CD9, UBA7, RPS18, CDA, TRA2B, RGS10, ICAM3, DUSP1, CD36, PLAAT4, LTB, SHKBP1, ADD3, C1QA, VNN2, ACTN1, ARHGAP15, RHOG, ARHGAP17, RPL36, GCA, RPS27A, RGS2, RPL18

Column: NIHMS2015411-supplement-Supplementary_Table_2.xlsx-CD16Mono-gene
Genes (508): HELZ2, MNDA, NCF4, GBP1, MPG, CXCR2, GLB1, CCR2, QPCT, CD44, ITGAM, SP110, RNASE6, CUX1, EIF2AK2, LILRA6, FAM110A, EDC4, IVD, EIF1AY, PARP12, ADGRE2, SH2D1B, GPX1, OAS3, JUP, SGK1, OASL, RABGAP1L, OS9, GIMAP4, TCN2, VIM, PLAC8, HLA-DQA2, TRPV2, WARS2, MTMR11, EPSTI1, TRIM22, FOS, CCR5, DPH6, ABHD5, CMTM6, DEF8, SARAF, TRIM69, UBASH3B, SIDT2, HLA-DRB1, NMI, CSF2RA, IL27RA, CYTIP, IGSF6, ITGA5, ST6GALNAC2, TXNIP, PSMB10, C1QB, NUP214, VCAN, GBP2, SND1, MYO15B, UMPS, HEXA, BST2, BNIP3L, LILRB4, LYPD2, EZR, LDHB, TAGLN2, G0S2, OAS2, LITAF, LTA4H, HLA-DQA1, PCGF5, ITGAL, XRN1, LGALS3, PEA15, SP100, PECAM1, HLA-DMA, FCGR3B, PLSCR1, SGSH, GPR34, FBXO9, GSN, RESF1, BLVRA, BST1, GPBAR1, NUP62, HLA-DOA, PLD3, S100A10, TCF4, HCAR3, KLF7, CAPG, ZFAND5, CMPK2, MTSS1, MT2A, NPIPB4, GSTA4, IFI16, EEF2, ASGR1, DDX60, CD74, IL10RA, FCER1A, CYFIP2, IRF9, COX5A, FPR1, CD86, ITGB1, TYMP, LTBR, RASA4, STAT2, MS4A6A, RTP4, NCSTN, MSRB1, P4HB, NFKBIA, GRN, TPP1, MFSD1, ISG15, LIPA, ADA, SLC38A9, ATP6V1A, MAP2K3, CASP4, HCST, EPB41L2, BCS1L, LY96, ALG11, PGK1, CXCR4, GANAB, SNX8, SCAMP2, PTP4A3, NLRC5, INTS10, TLR2, NR1H3, IRF1, FCGR1A, CDC42EP3, PARP14, ISG20, CSF3R, SLC31A2, ENTPD1, CD36, APLP2, SYK, LYZ, NMT1, TSPAN4, MGAT1, NUB1, SIGLEC14, S100A8, DEGS1, IFIT3, USP15, DDX39A, CD82, FGR, LAMP2, YPEL3, AHNAK, FGL2, PPP1R17, PSTPIP2, TAP1, TKFC, GBP5, CFP, PARP9, TCF7L2, CASP1, VAMP5, MS4A4A, BHLHE40, TENT5A, HK3, CYP1B1, LGALS2, FES, CMTM2, CD163, USP18, VPS35, POR, CST3, VMO1, ATP6AP1, IL6R, IFI6, DNAJA1, NADK, PRDX2, AP1S2, KLF10, MX2, HDLBP, CLEC10A, MTMR14, PTTG1IP, GNG2, CXCL10, SMIM14, COPA, CRTAP, CERS2, PPT1, CYBB, HERC5, RAB5IF, SNCA, HLA-A, WARS1, PTPRE, TCIRG1, ZBP1, CLEC4E, DYNLT1, NCF1, HMOX1, MS4A7, HNMT, FCGRT, POLR2E, CIITA, IL2RG, CD300H, CTSH, KPNA2, SLC25A39, ANPEP, PLIN3, GNAS, IER2, MGST1, THOC5, NAGK, TMEM109, ERAP2, SULF2, INSIG1, CD79B, FCN1, RIPK3, LY86, SLC2A3, ALDH1A1, PSMB9, TMEM176B, TMEM106A, LAP3, ILF2, TMEM176A, OTULINL, TESC, ERGIC2, CD1C, ADAR, PPP1R15A, TREM1, CCR1, MTHFS, GCA, CD300E, SSB, ACTG1, LPXN, IFI44L, FBXO6, IRF8, CD14, ZFP36L1, MAN2B1, TNFAIP2, PKM, PIK3R6, S100A9, PTPN6, RCBTB2, TPT1, SLC44A2, C1QC, HSH2D, SHISA5, SCARB2, L3MBTL2, CLEC4A, COTL1, NAIP, LAT2, NR4A1, PGD, SIGLEC10, SMCHD1, HLA-DQB1, CCDC200, ACP5, ARHGAP9, SPN, BTN2A2, NFKBIZ, CD52, PSMC4, SELL, HEXB, NT5C3A, RNF213, RSAD2, SLAMF7, RACK1, SLC1A7, HLA-DPB1, MGRN1, CD53, CCR3, SOAT1, TNFSF10, ADA2, ALDH2, PSMA4, CKB, GFRA2, SEMA4A, AOAH, IRF7, PIK3AP1, S100A12, IFI44, TNFRSF1A, FUCA1, ATP5MK, DENND2D, TNFRSF1B, RNASE2, SERPING1, GSTP1, CMKLR1, GAS7, FOSB, HMGB2, CEACAM4, CES2, IFITM3, HLA-DRA, CLC, NDUFB3, BAZ2B, FCAR, FCGR2A, CLTA, OAS1, PROK2, ALOX5AP, NLRP3, SLC40A1, ADAM15, C1QA, NAA20, PFN1, PSME2, DCTN5, UNC119, STING1, SLC30A9, FPR2, CCL3, PLBD1, MARCO, CFLAR, LILRB3, ETV7, ANXA1, C6orf62, FAM111A, RSPRY1, PARP8, CYBC1, APOL3, CTSD, IFIT2, MRPS22, IFITM1, ORC4, FCGR3A, FERMT3, TNFSF13, TP53I11, DOCK2, ADD3, TMEM123, TBC1D2, CARS2, TAPBP, PLP2, PSMB8, CTSL, SLC25A5, IFITM2, IFI35, HLA-DMB, GSAP, SP140, C3AR1, RGS14, XAF1, NFE2, SERPINF1, SPG21, DNAJA3, HPSE, IFI30, HSPA8, RNF114, JAML, IL3RA, ZNFX1, FFAR2, PGM2, LCP1, TXN2, CD9, PPM1N, POLD4, SAMD9L, ACTN1, MX1, LY6E, HLX, C1orf54, CSTA, CHMP5, DUS3L, UBE2L6, PTAFR, NPC2, TMEM60, AP3B1, CD63, CCNK, CCL4, RAB34, SAT2, IFIT1, AIM2, APOBEC3A, TRIM21, CFD, LTBP4, STAB1, CPVL, N4BP2L1, CTSA, GLUL, ATOX1, MLLT10, IRF3, RAB8B, GBP4, HLA-C, PDK4, TNFSF13B, ZC3HAV1, P2RY10, SIGLEC7, DPYSL2, MRPS18C, CLPX, SIRPB1, ZNF385A, CTSB, PXN, STAT1, CD1D, HLA-DRB5, FBP1, DOK1, GLMP, NOSIP, VAMP8, CREB5, HLA-DPA1, CD99, RASSF4

Column: NIHMS2015411-supplement-Supplementary_Table_4.xlsx-Sequencing_layouts-Unnamed_4; NIHMS2015411-supplement-Supplementary_Table_4.xlsx-Sequencing_layouts-Unnamed_14
Genes (10): F10, F3, F7, F12, ATP5PF, F8, F11, F2, F5, F9
